Source: Rummagene, which extracts columns of genes from supplementary tables. Genes are given as human symbols even where the study used another organism, and not in the table's order.

Genes (8): NRXN1 MDM2 NCAM1 CDK6 VEGFA SOCS3 CALCA SMAD4
Column: CDTP2020-8535314.nxml--Gene_symbol
Caption: As shown in **Table 4**  The logistic regression of key gene expressions and clinical and prognosis factors in MINCAM1SOCS3NRXN1CDK6SMAD4CALCA

Genes (6): NRXN1 CALCA SOCS3 CDK6 SMAD4 NCAM1
Column: CDTP2020-8535314.nxml--Gene
Caption: As shown in **Table 4**  The logistic regression of key gene expressions and clinical and prognosis factors in MINCAM1SOCS3NRXN1CDK6SMAD4CALCA

Paper: PMC7671815
